Paper: PMC12100857
Source: Rummagene, which extracts columns of genes from supplementary tables. Genes are given as human symbols even where the study used another organism, and not in the table's order.

Column: 13058_2025_2048_MOESM1_ESM.docx-0-Antibody_target
Genes (15): CCR6, CD14, CD27, CD28, CD4, CD86, CD8A, CTLA4, CXCR3, FAS, ITGAE, LAMP1, NCAM1, PDCD1, THBD
